Paper: PMC11813853 (part 1 of 2)
Source: Rummagene, which extracts columns of genes from supplementary tables. Genes are given as human symbols even where the study used another organism, and not in the table's order.

Column: 262_2025_3950_MOESM1_ESM.csv--gene
Genes (1970): AARS1 ABCA1 ABCA5 ABCB1 ABCB4 ABCC5 ABHD12 ABHD15 ABI3 ABLIM1 ABTB1 ACE ACER3 ACOT7 ACOXL ACP2 ACP5 ACSL3 ACSL4 ACTA2 ACTN1 ACVR1B ACYP1 ACYP2 ADAM19 ADAM9 ADAMDEC1 ADAP2 ADCK2 ADCY9 ADD3 ADGRE3 ADGRE5 ADGRF1 ADGRF5 ADGRG5 ADGRL1 ADIRF ADK ADM ADORA3 AFAP1 AFDN AGA AGAP3 AGO4 AHI1 AIF1 AJUBA AK1 AKAP12 AKAP5 AKAP7 AKIRIN2 AKR1B1 AKR1E2 AKT3 ALAS1 ALCAM ALDH1A1 ALDH7A1 ALDOC ALG12 ALG2 ALG3 ALPK1 ALPK2 ALPL AMPH AMZ2 ANGPTL6 ANKRD22 ANKRD50 ANKRD9 ANO8 ANP32E ANTXR1 ANTXR2 ANXA1 ANXA2 ANXA3 ANXA4 AOAH APAF1 APBB3 APCDD1 APEX1 APOBR APOC1 APOE APOL5 APP APPL2 AQP1 ARAP1 ARAP2 AREG ARF6 ARFGAP3 ARG2 ARHGAP10 ARHGAP15 ARHGAP20 ARHGAP21 ARHGAP26 ARHGAP30 ARHGAP31 ARHGAP45 ARHGAP6 ARHGEF18 ARID1A ARID3A ARID5B ARL14EP ARL4C ARL5B ARRB2 ARRDC5 ASAP2 ASB9 ASNS ASPH ASPM ASPN ASPSCR1 ATAD2B ATF3 ATF7IP ATM ATOX1 ATP1B1 ATP23 ATP5IF1 ATP5MC1 ATP6AP2 ATP6V0D2 ATP6V1B2 ATP6V1F ATPAF2 ATXN7L1 AURKB AVEN AZIN1 B3GNT2 B4GALT5 B4GALT7 BACE1 BAG1 BAG2 BAG3 BANK1 BATF3 BAZ2A BBIP1 BCAR3 BCAT1 BCAT2 BCKDHB BCL11A BCL11B BCL2 BCL2A1 BCL2L11 BCL6 BCO2 BDH2 BET1 BHLHE40 BICDL1 BICRAL BIN1 BIRC3 BLNK BLTP1 BLVRA BLVRB BMERB1 BMX BNIP2 BNIP3 BPI BRD3 BRPF3 BRWD1 BST2 BTG1 BTG2 BTLA C1GALT1 C1QA C1QB C1QC C1S C2 C3 C3AR1 CA2 CACNB2 CACNB4 CADM1 CALCRL CALD1 CALM3 CALML6 CALR CAMK1 CAMK4 CANX CAPN7 CAPRIN2 CARD6 CARHSP1 CARS1 CASP3 CASP4 CASP7 CASR CASS4 CASTOR1 CAV1 CAV2 CAVIN1 CBARP CBL CBX5 CBY1 CCDC106 CCDC125 CCDC136 CCDC141 CCDC191 CCDC57 CCDC69 CCDC80 CCDC88A CCL13 CCL14 CCL19 CCL24 CCL3 CCL4 CCL5 CCL7 CCL8 CCNA2 CCNB2 CCND1 CCND2 CCND3 CCNE1 CCNG2 CCPG1 CCR1 CCR10 CCR2 CCR5 CCR7 CCRL2 CCSER1 CCT2 CD109 CD160 CD163 CD2 CD209 CD22 CD274 CD276 CD28 CD302 CD320 CD34 CD36 CD40 CD53 CD59 CD5L CD63 CD68 CD69 CD70 CD72 CD80 CD83 CD84 CD86 CD9 CD93 CDA CDADC1 CDC14B CDC20 CDC25B CDC42BPA CDC42EP3 CDH11 CDH2 CDK1 CDK14 CDK4 CDK6 CDKL2 CDKN1A CDKN3 CDR2 CEBPB CELF2 CENPE CENPF CENPK CENPM CENPP CENPQ CENPV CENPW CEP19 CEP41 CEP89 CERS4 CFAP20DC CFAP210 CFAP36 CFDP1 CHCHD10 CHD7 CHEK1 CHI3L1 CHID1 CHN2 CHPF CHRNE CITED2 CKAP2 CKAP4 CLASP1 CLCN4 CLDN1 CLDND1 CLEC2L CLEC4E CLEC4G CLEC5A CLEC7A CLIC2 CLIC4 CLNK CLOCK CLSPN CLU CMA1 CMSS1 CNN2 CNN3 CNOT12 CNTLN CNTNAP1 COBLL1 COL11A1 COL12A1 COL15A1 COL16A1 COL1A1 COL1A2 COL3A1 COL4A1 COL4A2 COL5A2 COL6A1 COL6A3 COL6A5 COL7A1 COL8A2 COLEC12 COLGALT1 COMMD4 COMTD1 COPE COPRS COPZ2 COQ10B COQ7 CORO1A CORO1B CORO1C COTL1 COX4I2 COX5A COX7A1 COXFA4L2 CPNE5 CPQ CREBBP CREG1 CRELD2 CRIP1 CRLF1 CRLF2 CRTAM CRYAB CRYL1 CSF1 CSF2 CSF2RA CSF2RB CSF3R CSGALNACT1 CSNK1G1 CSTA CSTB CTBP2 CTLA4 CTNNAL1 CTNNB1 CTPS1 CTRL CTSA CTSB CTSC CTSD CTSH CTSK CTSS CTSW CTSZ CTTN CTTNBP2NL CX3CR1 CXCL10 CXCL13 CXCL14 CXCL16 CXCL8 CXCR4 CYB561A3 CYB5A CYBA CYBB CYBRD1 CYP1B1 CYP4F22 CYP51A1 CYSTM1 CYTIP DAB2 DAPP1 DBN1 DBNDD2 DCBLD2 DCN DCTN4 DCTPP1 DCXR DDIT3 DDIT4 DDOST DDR2 DDRGK1 DDX3X DENND4C DENND5A DERL1 DERL3 DESI1 DGKA DGKG DGKH DGKI DHDH DHODH DHRS3 DHX32 DISC1 DKC1 DLC1 DLEC1 DLGAP5 DLX5 DMD DNAAF4 DNAJA1 DNAJA4 DNAJB1 DNAJB11 DNAJB4 DNAJB9 DNAJC3 DNAL1 DNASE1L1 DNASE1L3 DNASE2 DNM1 DNPH1 DNTT DOCK3 DOCK5 DOK2 DOP1A DPCD DPEP3 DPH5 DPP4 DPT DRAM1 DRAM2 DRC9 DST DSTN DTHD1 DTX3L DUS2 DUSP1 DUSP16 DUSP4 DYNC2LI1 DYNLRB2 DYNLT1 E2F2 EBI3 EBNA1BP2 ECHDC2 ECI2 ECM2 ECRG4 EDIL3 EDNRB EEIG2 EEPD1 EFCAB11 EGFL7 EGFL8 EGR1 EIF4A1 EIF4EBP1 ELF4 ELL2 EMB EMC3 EMC8 EMC9 EMD EMP1 ENAH ENC1 ENDOG ENKD1 ENOPH1 ENOSF1 ENPP2 ENPP5 EPB41L2 EPN2 EPRS1 EPSTI1 ERBIN EREG ERGIC3 ERP29 ERRFI1 ETF1 ETHE1 ETS1 ETS2 ETV1 ETV3 ETV5 EVA1B EVI2B EVL EXOSC10 EXT1 EXTL3 EZH1 F12 F5 FABP3 FAH FAIM FAM111B FAM114A1 FAM117A FAM161A FAM162A FAM167A FAM171B FAM181B FAM20A FAM20C FAM229A FAM241A FAM76A FAN1 FAP FAS FASLG FAT1 FBLN1 FBP1 FBXL5 FBXO30 FBXO32 FBXO6 FBXO9 FCER1A FCER2 FCGRT FCMR FCRL1 FERMT2 FES FFAR2 FGL2 FGR FILIP1 FILIP1L FKBP11 FKBP15 FKBP2 FKBP3 FKBP4 FKBP7 FLNB FLT3LG FLT4 FLVCR2 FMNL1 FMNL3 FN1 FNBP1L FOS FOSB FOSL2 FOXN2 FOXO1 FOXO3 FOXP1 FOXP3 FPR2 FRMD4A FRY FSCN1 FSIP1 FTL FUNDC2 FXYD1 FXYD6 GAB3 GABARAPL1 GADD45A GADD45B GADD45G GAL3ST4 GALC GALE GALK1 GALM GALT GARIN1B GARIN4 GAS6 GASK1A GASK1B GBE1 GBGT1 GBP1 GCAT GCH1 GCHFR GCNT2 GCSH GDPD1 GGPS1 GIMAP1 GIMAP8 GINM1 GINS1 GJA1 GLA GLB1L GLDN GLRX GLT1D1 GLT8D2 GLUL GMPPB GNA13 GNG3 GNMT GNPDA1 GNPNAT1 GNRH1 GOLGA7 GOLPH3L GOT1 GP6 GPANK1 GPAT3 GPATCH2 GPBAR1 GPNMB GPR155 GPR183 GPR55 GPRC5C GPSM3 GPX1 GPX8 GRAMD2B GRAP2 GRIN2C GRK5 GRK6 GRN GSN GSTP1 GTF2B GTSE1 GYPC GZMA GZMK H2AZ1 HACD1 HACD4 HAGH HAT1 HAUS1 HAUS3 HAVCR1 HAVCR2 HBEGF HCK HDAC2 HDGFL3 HDHD5 HDLBP HEBP2 HEG1 HELB HENMT1 HEPH HERPUD1 HEXB HHEX HINT2 HIP1 HIPK1 HIVEP3 HK2 HK3 HLA-DQB2 HLX HM13 HMCES HMGA1 HMGB2 HMGB3 HMOX1 HNRNPDL HNRNPLL HOMER3 HOOK1 HOPX HPGDS HPS3 HSD3B7 HSP90AA1 HSP90AB1 HSP90B1 HSPA4L HSPA5 HSPA9 HSPB1 HSPB2 HSPH1 HTRA1 HUS1 HYAL1 HYCC1 HYOU1 IBSP ICA1 ICAM1 ICAM2 ICOS ID1 ID3 IDO1 IER5L IFFO2 IFI30 IFI6 IFRD1 IFT27 IFT43 IFT57 IFT81 IGF1 IGF2 IGFBP5 IGFBP7 IGFLR1 IGSF10 IKZF1 IKZF3 IL10 IL12A IL12B IL12RB2 IL16 IL17RA IL18 IL18BP IL18RAP IL1A IL1B IL1R1 IL1R2 IL1RN IL21 IL21R IL22RA2 IL2RA IL2RB IL33 IL4I1 IL6 IL7R IMMP1L IMPDH2 INHBA INPP4A INSIG1 IQGAP1 IQGAP2 IQSEC1 IRAG2 IRAK2 IRAK3 IRF1 IRF4 IRF5 ISG15 ISG20 ITGA2B ITGA4 ITGA6 ITGA9 ITGAV ITGB5 ITGB7 ITIH5 ITM2B ITPK1 IVNS1ABP JAG1 JAKMIP1 JAML JCHAIN JDP2 JMJD6 JPT1 JUNB JUND JUP KBTBD7 KCNE3 KCNJ2 KCNK2 KCNN3 KCNN4 KCTD12 KDELR3 KDM6B KDR KEL KIF11 KIF15 KIF21A KIF21B KIF22 KIF23 KIF4A KLF10 KLF12 KLF3 KLF6 KLHDC4 KLHL11 KLHL9 KLRB1 KLRG1 KMT2D KMT5B KRT27 KSR2 LACTB LAG3 LAMA4 LAMB1 LAMC1 LAMP2 LAP3 LAPTM4A LBR LCN2 LCP1 LDHD LEF1 LENG1 LEPROTL1 LGALS3 LGMN LIFR LIMA1 LIMCH1 LIN7B LIN9 LMAN1 LMAN1L LMAN2 LMF1 LMNA LMNB1 LPAR6 LPIN2 LPL LRG1 LRRC25 LRRK2 LSM3 LSP1 LSR LTBP1 LTBP4 LTF LUC7L3 LUZP1 LXN LY96 LYG1 LYRM7 LYSMD3 LYST LYVE1 LYZ MAD2L2 MAFB MAGED2 MAL MALT1 MAMDC2 MAML2 MAN1A1 MANF MAP1A MAP1B MAP3K1 MAP3K4 MAP3K8 MAP4K3 MAP9 MAPK15 MAPK6 MARCHF1 MARCKS MARCKSL1 MARK2 MATK MBD4 MBOAT1 MBOAT7 MBTD1 MCM3 MCOLN2 MCOLN3 MCTP1 MCTP2 MCUB MDFI MDM2 ME1 ME2 MED12L MEFV MEI1 MERTK METRNL METTL1 METTL18 METTL8 MFAP2 MFNG MGLL MGP MICAL2 MICALL2 MICU3 MITD1 MLF1 MLLT3 MMD MMP1 MMP12 MMP14 MMP2 MMP3 MMP9 MOB3B MORN2 MPI MPO MPP1 MPZL1 MRC1 MRI1 MRPL27 MRPL51 MRPS21 MRPS34 MRPS6 MRTO4 MS4A2 MS4A7 MSANTD2 MSC MSH2 MSL1 MSL2 MSR1 MSRB1 MSRB3 MT-ATP6 MT-CO2 MT-CO3 MT-ND4 MT1E MT2A MTAP MTCL1 MTF1 MTFR2 MTHFD1L MTHFR MTMR10 MTMR3 MTSS1 MXD1 MYBL2 MYBPC1 MYBPC2 MYCBP2 MYD88 MYDGF MYL4 MYLIP MYO10 MYO18A MYO1B MYO6 MYO7A MZB1 N4BP1 NAA16 NAB1 NAGLU NAMPT NANS NAPEPLD NAPSA NASP NBAS NBEAL2 NCAM1 NCAPG NCKAP5 NCOA1 NCOA2 NDC80 NDEL1 NDFIP1 NDP NDUFA8 NDUFB11 NDUFB2 NDUFV2 NEBL NECTIN1 NECTIN2 NEDD9 NEK9 NENF NETO2 NEURL2 NEURL3 NFATC3 NFE2 NFE2L2 NFE2L3 NFIL3 NFKB2 NFKBIA NFKBIB NFKBID NFKBIZ NHP2 NHSL2 NIBAN1 NIBAN3 NID2 NIN NINJ1 NIPBL NKTR NLRP1 NLRP3 NME1 NME2 NMRAL1 NMU NOC3L NOCT NOD2 NOL3 NOP10 NOTCH1 NOTCH2 NPAS1 NPC2 NPL NPM1 NR1D2 NR1H3 NR3C1 NR3C2 NR4A1 NR4A2 NR4A3 NRIP1 NRP1 NRP2 NSD1 NSG1 NSMCE1 NT5C2 NT5C3A NT5DC2 NT5E NTMT1 NTRK1 NUAK2 NUCB2 NUDT14 NUDT15 NUF2 NUP210 NUPR1 NUSAP1 OAS1 OAS2 OASL OAT OAZ3 OCIAD2 ODC1 OFD1 OGFRL1 OLFML3 OLR1 OMD OPN3 OPTN ORC6 OSBPL3 OSBPL6 OSER1 OSM OSTC OXCT1 P2RX2 P2RY1 P2RY10 P2RY12 P4HA1 P4HA2 PACC1 PADI2 PADI3 PAK1 PALLD PALM2AKAP2 PAN3 PAQR4 PARD3 PARD3B PARD6A PARP1 PARP2 PARP3 PARP8 PATJ PCDH9 PCDHGC3 PCNA PCOLCE PCOLCE2 PCSK1N PCYT2 PDCD1 PDCD4 PDCD5 PDCD7 PDE3B PDE4A PDE4B PDE4D PDE7B PDGFA PDGFC PDIA3 PDIA4 PDIA5 PDIA6 PDK1 PDK4 PDLIM4 PDPN PDXK PEA15 PEBP1 PEDS1 PELI1 PEMT PEPD PER1 PEX11B PEX11G PFKFB3 PGD PGF PGLYRP2 PGM3 PHACTR1 PHACTR2 PHC2 PHF7 PHKA2 PHLDB1 PHPT1 PHYHD1 PI3 PID1 PIGT PIK3C2B PIK3CD PIM1 PIP4K2A PIPOX PKIB PLA2G12A PLA2G15 PLA2G5 PLA2G7 PLAAT3 PLAC8 PLAU PLAUR PLBD1 PLCB1 PLCB4 PLCE1 PLCL2 PLEK PLEK2 PLEKHA8 PLEKHG3 PLEKHO1 PLEKHO2 PLIN2 PLK2 PLK3 PLOD2 PLOD3 PLPP2 PLPP3 PLPP7 PLPPR3 PLTP PLVAP PLXND1 PMEPA1 PMP22 PNISR PNP POFUT2 POGLUT2 POLA1 POLA2 POLD2 POLE2 POLR3G POLR3H PON2 POSTN POU2AF1 POU2F1 POU2F2 POU6F2 PPA1 PPBP PPEF1 PPFIBP1 PPM1H PPP1R11 PPP1R14B PPP1R15A PPP1R9B PPP2R5A PPP4R3A PRC1 PRDM1 PRDX1 PRDX2 PRDX4 PRDX6 PRELID2 PRKAG2 PRKCB PRKCE PRKD3 PRMT1 PRMT2 PRNP PRPH PRR14L PRR5L PRRX1 PRSS22 PRSS23 PRSS57 PRXL2A PSAT1 PSD2 PSD4 PSEN2 PSENEN PSMA6 PSMB1 PSMB2 PSMD14 PSMD8 PSTPIP1 PSTPIP2 PTGDR PTGER2 PTGER4 PTGES PTGFRN PTGS2 PTH1R PTN PTP4A1 PTPN13 PTPN2 PTPRC PTPRM PTPRU PTRH1 PUM2 PUS7 PWP1 PXDC1 PXN PYGL QPCT R3HDM4 RAB11FIP1 RAB13 RAB19 RAB27A RAB3D RAB3IL1 RAB42 RAB7B RABAC1 RABGAP1L RAC2 RACGAP1 RAD51 RAD51AP1 RAD51B RAD54L RAI14 RALA RALGAPA1 RALGPS2 RAMP1 RANGRF RAP1GAP2 RAP2C RARA RARRES1 RARRES2 RASD1 RASGEF1A RASGEF1B RASGRP2 RASGRP4 RASL11A RASSF8 RB1CC1 RBBP7 RBFOX2 RBL1 RBM22 RBP4 RBP7 RBPMS RCAN1 RCAN3 RCN1 RCN3 RCSD1 RDH5 RDX REL RELB RELL1 RESF1 RETN RETREG3 REXO2 RFC2 RFC5 RFTN1 RFTN2 RGL1 RGS1 RGS14 RGS16 RGS2 RGS4 RGS9 RHOB RHOBTB1 RHOBTB3 RHOU RIBC1 RIDA RIIAD1 RILPL1 RIPK2 RIPOR2 RNASEK RNASEL RNF125 RNF144B RNF150 RNF157 RNF166 RNF213 ROBO2 RP2 RPL3 RPN1 RPN2 RPS6KA5 RRAD RRAGB RRBP1 RRM1 RRM2 RRP8 RRP9 RSAD2 RSBN1L RSRP1 RUBCNL RXRA RXRG S100A12 S100A13 S100A14 S100A2 S100A5 S100A8 S100PBP S1PR1 SAA1 SAMD4A SAMD9L SAMSN1 SAP25 SAR1A SASH1 SAT1 SAT2 SAXO6 SBNO2 SCAND1 SCCPDH SCG3 SCIN SCLY SCML4 SCPEP1 SCRN1 SDC2 SDC4 SDF2L1 SDK1 SEC14L1 SEC24A SEC61A1 SEC61B SEC61G SECISBP2 SEL1L SELENOF SELENOK SELENOM SELL SELP SEMA3C SEMA4D SEPTIN8 SERGEF SERINC2 SERPINA1 SERPINB10 SERPINB12 SERPINB6 SERPINE1 SERPINF1 SERPING1 SERPINH1 SESN1 SESN3 SFRP2 SFXN4 SGMS1 SGO1 SGPL1 SH2B1 SH2D1A SH2D3C SH3BP1 SH3GL1 SH3PXD2A SHB SHC3 SHFL SHMT1 SHMT2 SIAH2 SIGLEC1 SIPA1L1 SIRAL2 SKA3 SKAP2 SKIL SLA SLAMF7 SLAMF9 SLBP SLC15A1 SLC16A10 SLC16A7 SLC17A5 SLC1A1 SLC1A2 SLC1A3 SLC22A17 SLC22A23 SLC25A12 SLC25A13 SLC25A19 SLC25A33 SLC25A37 SLC25A4 SLC25A44 SLC25A5 SLC26A2 SLC29A1 SLC2A1 SLC2A13 SLC2A3 SLC2A5 SLC30A1 SLC35B1 SLC37A2 SLC37A3 SLC38A1 SLC38A4 SLC39A10 SLC39A14 SLC39A8 SLC3A2 SLC40A1 SLC41A1 SLC41A2 SLC46A2 SLC6A6 SLC6A8 SLC75A1 SLC7A8 SLC9A9 SLC9B2 SLCO2B1 SLCO4A1 SLCO5A1 SLF2 SLPI SLURP1 SMARCA5 SMC2 SMC6 SMCHD1 SMPD3 SMPDL3A SMPDL3B SNAI1 SNCG SNRK SNTA1 SNTB2 SNUPN SNX10 SNX16 SNX18 SNX25 SNX29 SNX30 SOD1 SOD2 SORL1 SORT1 SOS1 SOS2 SP100 SP110 SPARC SPARCL1 SPATA24 SPATS2 SPATS2L SPC24 SPCS2 SPCS3 SPG21 SPHK1 SPI1 SPIC SPINK2 SPIRE1 SPNS3 SPOUT1 SPP1 SPP2 SPRED1 SPRED2 SPSB2 SPTAN1 SPTBN1 SPTY2D1 SQOR SQSTM1 SREBF1 SRGAP1 SRGAP3 SRGN SRM SRPRA SRXN1 SSBP2 SSH2 SSPN SSR1 SSR2 SSR3 SSX2IP ST14 ST18 STAB1 STAG3 STARD4 STARD8 STAT4 STAU2 STBD1 STEAP4 STK10 STK17B STK38 STK38L STK39 STMN1 STMP1 STN1 STRA6 STT3A STX11 STXBP6 SULF2 SULT1A1 SULT2B1 SYK SYNCRIP SYNDIG1 SYNE1 SYNGR1 SYPL1 SYTL3 TACC3 TAL1 TANC1 TANC2 TARS3 TBC1D19 TBC1D4 TBC1D7 TBC1D8 TBC1D9 TBK1 TBX21 TCEA3 TCEANC TCF12 TCF7 TCHP TCIRG1 TCP11L2 TCTN1 TEC TEK TENM3 TENT5A TENT5C TESC TFDP2 TFEC TFPI2 TFRC TG TGFBI TGM2 THBD THEM4 THEMIS THEMIS2 THRB THY1 TIAM1 TIGIT TIMM10B TIMM8A TIMP2 TIPARP TJP1 TK1 TLE4 TLN2 TLNRD1 TLR3 TLR6 TLR7 TM2D2 TM2D3 TM4SF20 TMC4 TMC6 TMC8 TMCC1 TMED1 TMED3 TMEM131 TMEM132A TMEM138 TMEM150A TMEM150C TMEM151B TMEM154 TMEM156 TMEM165 TMEM167A TMEM170B TMEM176A TMEM208 TMEM236 TMEM265 TMEM37 TMEM47 TMEM59 TMEM71 TMEM86A TMEM97 TMSB10 TMT1A TMX4 TNFAIP3 TNFAIP6 TNFAIP8 TNFRSF11A TNFRSF12A TNFRSF13B TNFRSF13C TNFRSF17 TNFRSF18 TNFRSF1A TNFRSF1B TNFRSF4 TNFRSF6B TNFRSF9 TNFSF9 TNIK TNIP3 TNNT2 TNRC6B TOB1 TOP2A TOX2 TOX4 TP53I13 TPI1 TPM2 TPST1 TPST2 TPX2 TRAF3 TRAF3IP3 TRAF5 TRAM1 TRAPPC2L TRAT1 TREM2 TRIB1 TRIB2 TRIM22 TRIM34 TRIO TRIP13 TRMO TRMT10C TRMT1L TRPM4 TSPAN12 TSPAN31 TSPAN4 TSPAN8 TSPO TST TTBK2 TTC13 TTC23 TTC27 TTC39B TTLL7 TUBA1B TUBB1 TUBB6 TUT1 TUT7 TXK TXLNB TXNDC11 TXNDC16 TXNDC5 TXNDC9 TXNIP TYMS UACA UBA5 UBE2B UBE2S UBN2 UBR2 UBXN2B UBXN4 UFL1 UFM1 UGCG UHRF2 UNC119 UNC45B UNC93B1 UPF3A UQCC5 UQCRB UROD USP14 USP24 USP3 USP32 USP8 UTRN VASH1 VAT1 VCAM1 VCAN VCPKMT VDAC2 VDR VEGFA VEGFB VEGFC VGF VIM VKORC1 VLDLR VMP1 VPS26A VSIG4 VSIR VSTM1 VWA5A VWF WARS1 WDFY4 WDR1 WIPI1 WLS WNT16 WWTR1 XBP1 XDH YARS1 YBX3 YEATS2 YES1 YIF1B YPEL3 ZBED5 ZBTB16 ZBTB21 ZBTB24 ZC2HC1A ZCCHC2 ZDHHC1 ZEB2 ZFAND5 ZFHX2 ZFP36 ZFP36L1 ZFP62 ZMYM5 ZMYND8 ZNF217 ZNF280D ZNF296 ZNF318 ZNF395 ZNF414 ZNF462 ZNF485 ZNF488 ZNF518A ZNF593 ZNF608 ZNF622 ZNF628 ZNF638 ZNF646 ZNF652 ZNF683 ZNF710 ZNF740 ZNF770 ZNRD2 ZNRF1 ZSWIM4 ZUP1 ZZEF1

Column: 262_2025_3950_MOESM3_ESM.csv--gene
Genes (486): ABRACL ABTB1 ACOT9 ACP5 ACTB ACTG1 ACTN4 ACTR2 ACTR3 ADA ADIRF AHNAK AKAP13 AMD1 ANKRD12 ANTXR2 ANXA1 ANXA2 AP2S1 APOBR ARHGAP30 ARHGDIA ARHGDIB ARID5B ARL4C ARPC1B ARPC2 ARPC3 ARPC4 ARPC5 ARPC5L ATOX1 ATP1A1 ATP2B1 ATP2B4 ATP5F1A ATP5F1C ATP5F1E ATP5IF1 ATP5PF B2M BACC1 BAZ1A BBX BCL2A1 BIN2 BRD9 BUD23 C1QBP CALM1 CALM3 CAMK4 CAMKK2 CAPG CAPN2 CAPZB CASP6 CAST CAT CCND2 CCPG1 CCR5 CCR7 CCSER2 CD2 CD28 CD37 CD3D CD3E CD3G CD40LG CD47 CD48 CD52 CD63 CD7 CD74 CD79A CD80 CDADC1 CDC42 CELF2 CFAP298-TCP10L CFL1 CHCHD10 CHD7 CHMP2A CIB1 CIRBP CISD3 CLDND1 CLEC2D CLIC1 CLINT1 CLTA CMA1 CNN2 COMMD10 COMMD6 COPE COQ10B CORO1A CORO1B COTL1 COX17 COX4I1 COX5A COX5B COX8A CPD CPNE3 CPT1A CRIP1 CRIP2 CSK CSTA CSTB CTLA4 CTPS1 CTSA CTSS CYBA DBI DCPS DDX3X DEF6 DEGS1 DHRS7 DNAJA1 DOK2 DPP7 DTX3L DYNLT1 DYNLT3 DYRK1B ECH1 EDF1 EIF3F EIF3G EIF3I EIF4B EIF4G3 ELL EMB EML4 EMP3 ENO1 EPHX1 ETFB ETHE1 ETS1 EVA1B EZR FAM107B FAS FBXO6 FDX1 FGL2 FLII FLNA FLT3LG FMNL1 FNBP1 FXYD5 FYB1 GALK1 GAPDH GATA3 GBGT1 GBP1 GGTA1 GIMAP1 GIMAP4 GIMAP8 GLIPR1 GLRX GLRX2 GMFG GNAI2 GNAS GNG3 GPATCH2 GPR183 GPX1 GRK5 GRK6 GSN GSTO1 GSTP1 GYPC GZMK H2AZ2 H3-3A HCLS1 HERPUD1 HEXB HIKESHI HIPK2 HK1 HLA-DQB2 HM13 HMGB1 HMGB2 HMGN3 HOPX HSP90AA1 HSP90B1 HSPB1 IAH1 ICOS IFI30 IFI44 IGF2R IGFLR1 IL12RB2 IL17RA IL18R1 IL2RB IL7R IMPDH2 INPP5D IQGAP1 IQGAP2 IRF1 IRF3 ISG20 ITGA1 ITGA4 ITGB1 ITGB1BP1 ITGB7 ITK ITM2B JAK2 JPT1 KCNAB2 KLF6 KRT18 KRTCAP3 LACTB LCP1 LEF1 LGALS1 LGALS3 LGALS9 LMNA LRRFIP1 LSP1 LTA4H LTB LYSMD2 LYST M6PR MAN1A1 MANF MAP2K1 MAP7D3 MBD2 MCUB MDFIC MED10 MGLL MGST3 MLLT3 MMADHC MPC2 MPG MRPL20 MRPL39 MSN MTDH MTPN MVB12A MYCBP2 MYH9 MYO9B NAA16 NACA NANS NAP1L1 NAPEPLD NBR1 NCKAP1L NCOR1 NDUFB11 NDUFB4 NDUFB8 NDUFS6 NEDD8 NIBAN1 NME1 NME2 NOP53 NR3C1 NT5C NTAN1 OAZ1 ODC1 OGA OGT OPTN OSTF1 PAFAH1B3 PAK2 PARP8 PDCD4 PDE4B PDE6D PDIA3 PDLIM2 PFKP PFN1 PGLS PHACTR2 PIGX PIK3R1 PLAC8 PLEC PLIN2 PNP POLR1D PPA2 PPP1CA PPP1R12A PPP1R14B PPP2R5A PPP4C PRDM1 PRDX1 PRDX4 PSMA2 PSMA5 PSMA6 PSMA7 PSMB1 PSMB10 PSMB2 PSMB3 PSMB4 PSMB9 PSMD4 PSMD8 PSME1 PSME2 PTGER4 PTGR1 PTPRE RAB11A RAB27A RAB8B RABAC1 RABGAP1L RALA RALBP1 RALGPS2 RAP1B RBM34 RBP4 RBPJ RCAN2 RCAN3 RCSD1 RDX REX1BD RGS1 RGS10 RGS19 RIDA RIPK3 RNASEH2B RNASEK RNF181 RNF19A ROCK1 S100A11 S100A2 S100A5 S100A8 SAMD9L SAMSN1 SAT1 SATB1 SDF2L1 SEC11C SEC61B SELENOT SELENOW SELL SEM1 SEPTIN11 SEPTIN9 SERBP1 SH2D1A SH2D3C SH3BGRL3 SH3KBP1 SHARPIN SKAP1 SLA SLC25A5 SLC25A6 SLC9A9 SMAP1 SMARCA5 SMC4 SMC6 SNRPB2 SNRPG SNX3 SOD1 SPATS2L SPCS3 SPTBN1 SPTY2D1 SREK1IP1 SRGN SRPK1 SRPK2 SSR2 SSR3 SSU72 ST3GAL6 STK10 STK4 STMN1 SUMO2 SYNGR2 SYTL1 SYTL3 TACC1 TAF10 TAOK3 TAP1 TAPBP TBCB TCEA3 TCF7 TESC TGFB1 THY1 TIPARP TKT TLN1 TMED3 TMEM165 TMSB10 TMT1A TNFRSF18 TNFRSF25 TNFRSF4 TNFSF8 TPI1 TPM3 TPM4 TRA2B TRAT1 TRIM22 TRIM25 TRIR TSPO TUBA1B TUT7 TWF2 TXNDC17 TXNL1 U2AF1L4 UBE2K UBE2S UFD1 UNC93B1 UQCRB VAMP8 VASP VIM VPS28 WAS WDR1 WRNIP1 YWHAB ZAP70 ZBTB38 ZDHHC12 ZDHHC20 ZFAND5 ZNF292 ZNRF1

Column: 262_2025_3950_MOESM4_ESM.csv--gene
Genes (344): ABI3 ACAP2 ACP5 ACTB ACTG1 ACTN4 ACTR2 ACTR3 ADGRE5 ADGRG1 AHNAK AKAP13 AKAP9 ANKRD11 ANTXR2 ANXA1 ANXA2 AOAH APBB1IP APEX1 APOBR APRT ARAP2 ARB2A ARHGAP30 ARHGDIA ARID4B ARL4C ARPC2 ARPC3 ATF7IP ATOX1 ATP5F1C ATP5IF1 ATP5MC1 ATP6V0E1 ATRX B2M BCL2A1 BIN1 BIN2 BTG1 CALM1 CALM3 CALR CAMK4 CAPG CAST CAT CBLB CCL4 CCL5 CCPG1 CCR5 CCR7 CCT5 CD2 CD3D CD3G CD48 CD52 CD63 CD74 CD79A CD8A CD96 CDADC1 CDC42 CFL1 CHD3 CIB1 CISD3 CLEC2D CLIC1 CLTA CMA1 CNN2 COPE COQ10B CORO1A COX17 COX5B CRIP1 CRLF3 CSTA CSTB CTPS1 CTSA CTSW CYBA CYTIP DBI DCTN3 DDIT4 DDX3X DEGS1 DGKZ DIAPH1 DIAPH2 DNAJC3 DOCK2 DOK2 DTX3L DYNLT3 DYRK1B EEF1A1 EEF1B2 EEF1D EIF3G EIF3I EIF4A1 EIF4B EMP3 ENO1 EPB41 EZR FABP3 FAIM FASLG FAU FBL FDPS FGL2 FLII FLNA FLT3LG FMNL1 FXYD5 FYB1 GALK1 GAPDH GATA3 GGTA1 GIMAP4 GIMAP8 GLRX GMFG GNAS GPATCH2 GPATCH4 GPX1 GRB2 GSTP1 GYPC GZMA GZMB GZMK HERC1 HERPUD1 HK1 HLA-DQB2 HMGB1 HMGB2 HMGN1 HMGN3 HP1BP3 HSP90AA1 HSP90AB1 HSPA8 HUWE1 HYPK IGF2R IL12RB2 IL17RA IL2RB IL7R IMPDH2 INPP5D IQGAP1 IQGAP2 IRF1 ISG20 ITGA1 ITGB1 ITGB7 ITM2B JAK1 JPT1 KAT6B KLF3 KLRB1 KLRD1 KLRK1 KMT2A KRAS LAMTOR4 LCP1 LEF1 LGALS1 LGALS3 LRRFIP1 LSP1 LTA4H LTB MACF1 MAN1A1 MAP7D3 MARK2 MDFIC MDH1 MGST3 MMD MOB2 MRPS34 MRPS6 MSN MTDH MTPN MYCBP2 MYH9 NAA16 NACA NAPEPLD NCR3 NDUFB2 NDUFB4 NDUFB8 NDUFS6 NIPBL NME1 NME2 NOP53 NPM1 NR3C1 NT5C ODC1 OGA OGT PCBD1 PDCD4 PDE3B PFKP PFN1 PGLS PHF3 PIK3R1 PLAC8 PLEC PPP1R12A PPP3CA PPT1 PQBP1 PRDX1 PRRC2C PSMA6 PSMA7 PSMB1 PSMB10 PSMB2 PSMB3 PSMB6 PSME1 PSME2 PTGDR PTGR1 PTPRC PTPRE RAB27A RABAC1 RACK1 RALBP1 RAP1B RBPJ RBX1 RCAN3 RDX REX1BD RGS1 RGS10 RGS19 RHOA RNASEH2B RNF130 RNF168 S100A11 S100A5 S100A8 SATB1 SDF2L1 SEC61B SELENOW SELL SEM1 SEMA4A SEPTIN11 SERPINB1 SH2D1A SH2D3C SH3BGRL3 SHARPIN SLAMF7 SLC25A5 SP140 SPATS2L SPCS2 SPTBN1 SRGAP3 SRPK2 STBD1 STK26 STK38 STMN1 SUCO SYNE1 SYTL3 TACC1 TAF7 TAP1 TCF7 TESC TGFB1 THY1 TIMP1 TLN1 TMED3 TMEM156 TMSB10 TNFSF8 TNRC6B TPI1 TPM3 TRAT1 TRIM22 TSPO TSTD1 TUBA1B TWF2 TXNDC17 UAP1 UBA52 UBB UNC93B1 UQCC3 UQCRB UTRN VIM VPS13C VPS28 WDR1 WRNIP1 YBX3 YPEL3 YWHAB ZEB2

Column: 262_2025_3950_MOESM5_ESM.csv--gene
Genes (651): ABRACL ABTB1 ACADVL ACAT1 ACP5 ACTB ACTG1 ACTR3 AGA AHNAK ALDOC ALG12 ALG3 ALG5 ALYREF AMDHD1 ANP32A ANP32E ANXA1 ANXA2 ANXA6 AP1S2 AP2S1 APBB1IP APEX1 APLP2 ARCN1 ARF4 ARFGAP3 ARHGAP45 ARHGEF40 ARID3A ARID5B ARPC2 ARPC3 ARPC5L ATF4 ATF7IP ATOX1 ATP2B4 ATP5F1A ATP5F1B ATP5F1C ATP5F1D ATP5MC1 ATP5PF ATP6AP2 ATP6V1F AURKAIP1 B4GALT7 BAG1 BANK1 BCAT2 BCL2 BCL2A1 BDH1 BET1 BIN1 BLNK BTG1 BTG2 CALM1 CALM3 CALR CAMKK2 CANX CAPG CASP3 CCDC88A CCPG1 CCR10 CCR7 CCT5 CD164 CD19 CD22 CD37 CD3D CD47 CD48 CD63 CD74 CD79A CDK13 CDK5RAP3 CENPF CFL1 CHCHD10 CHID1 CHPF CILP2 CKAP4 CLDND1 CLEC2D CLIC1 CLINT1 CLPTM1L CNBP CNN2 CNP COPB1 COPB2 COPE COPG1 COQ5 CORO1A COX17 COX4I1 COX5A COX5B COX8A CPT1A CRELD2 CRIP1 CSF2RB CSK CSNK1G1 CSTB CTSC CTSS CXCR4 CYBA CYC1 CYCS CYSTM1 DAPP1 DCPS DCTPP1 DDOST DDRGK1 DDX5 DDX59 DEK DERL1 DERL3 DESI1 DGKI DIPK1A DNAJB11 DNAJB9 DNAJC1 DNAJC25 DNAJC3 DNASE2 DNLZ DPCD DSE DTX3L DUT DYNLRB1 DYNLT1 DYRK1B EAF2 EBAG9 ECH1 EDEM2 EEF1B2 EFCAB8 EIF1 EIF2A EIF2S2 EIF3A EIF3F EIF4A1 EIF5B ELL2 ELOB EMC3 EMC8 EMP3 ENY2 EPRS1 ERGIC2 ERGIC3 ERLEC1 ERN1 ERP44 ETHE1 ETS1 EVA1B EXOSC4 EZR FAM53B FAS FAU FBL FBXO6 FCER2 FCRLA FDX1 FICD FKBP11 FKBP1A FKBP2 FNDC3A FUT8 GADD45A GADD45B GALE GALK1 GAPDH GARIN1B GARS1 GGCX GGH GLRX GLRX3 GLT8D1 GMFG GMPPA GMPPB GNAI2 GNAS GNG10 GOLGA4 GOLGB1 GOLM1 GOLPH3L GORASP2 GPATCH4 GPRC5D GPX1 GRB2 GSPT1 GSTP1 GYPC H2AC18 H2AZ1 H2AZ2 H3-3A HADHA HAGH HAX1 HDAC1 HDLBP HERPUD1 HIVEP3 HLA-DQB2 HM13 HMBS HMCES HMGN3 HMMR HNRNPA3 HNRNPDL HNRNPK HOPX HPRT1 HSBP1 HSD17B10 HSDL2 HSP90AB1 HSP90B1 HSPA13 HSPA5 HSPA8 HSPB1 HUS1 HVCN1 HYCC1 HYOU1 IDH2 IDH3A IFI30 IGFBP7 IGSF9 IL17RA IL2RB ILF3 IMP4 INPP5D IPO4 IRF4 ISG20 ITGA4 ITGB1 ITGB7 ITM2B JAK1 JCHAIN JPT1 KDELR2 KDM7A KIAA2013 KIF13B KIF20B KLF6 KRT18 KRTCAP2 KTN1 LAMP2 LAMTOR4 LAP3 LAPTM4A LBHD1 LCP1 LDHB LGALS1 LMAN1 LMAN2 LMNA LPGAT1 LRRC75B LRRFIP1 LSM5 LSM7 LSP1 LTB LY96 LYZ MACF1 MAGIX MAGT1 MAN1A1 MAN1A2 MAN2A1 MANEA MANF MAP4K1 MAP4K4 MAPK1IP1L MARK2 MBOAT1 MCFD2 MCTP2 MCUB MESD MGAT2 MGLL MIA3 MIEN1 MKI67 MLEC MMADHC MNDA MPHOSPH8 MPP1 MRPL20 MRPL27 MRPL28 MRPS34 MS4A1 MSN MT2A MTDH MUTYH MYCBP2 MYDGF MYH9 MZB1 NAA16 NACA NANS NAP1L1 NAXE NCBP2 NDUFA8 NDUFA9 NDUFB11 NDUFB2 NDUFB4 NDUFB8 NDUFS6 NDUFS8 NDUFV1 NDUFV2 NEK9 NIBAN3 NINJ1 NME1 NME2 NOP53 NPC2 NT5DC2 NTAN1 NUCB2 NUCKS1 NUCLEOLIN NUPR1 ODC1 OOEP OSTC OXLD1 P4HB PAFAH1B3 PAX5 PCMT1 PCMTD1 PDCD2 PDCD4 PDIA3 PDIA4 PDIA5 PDIA6 PECAM1 PEPD PFDN5 PFN1 PGLS PIGT PLAC8 PLEKHA8 PLEKHO1 PLXNC1 PNISR PNN POLD1 POLR2I PORCN POU2AF1 PPA1 PRDM1 PRDX1 PRDX4 PRDX6 PRELID2 PSENEN PSMA2 PSMA7 PSMB1 PSMB2 PSMB3 PSMB4 PSMB5 PSMB6 PSMD13 PSMD2 PSMD7 PSMD8 PSMG4 PTMA PTPN6 PTPRC PTRHD1 QPCTL RABAC1 RALGPS2 RAN RAP2C RARRES2 RBM39 RBPJ REL RESF1 REV3L REXO2 RFC1 RGS19 RNASEH2C RNF144A RNF181 RPAP3 RPN1 RPN2 RRBP1 RRP1B RSL1D1 RTN3 S100A11 SAP18 SAR1A SARS1 SCFD1 SCPEP1 SDF2L1 SEC11C SEC13 SEC14L1 SEC61A1 SEC61B SEC61G SEL1L SELENOF SELENOK SELENOM SELENOS SELENOT SELENOW SELL SELPLG SEM1 SEPTIN11 SEPTIN6 SEPTIN7 SERBP1 SERPINB1 SETD2 SETX SF3B6 SH3BGRL3 SIPA1 SKIC3 SLA SLAMF7 SLC16A11 SLC17A9 SLC25A4 SLC25A5 SLC30A7 SLC33A1 SLC35B1 SLC39A7 SLC44A2 SLC4A7 SMAP1 SMAP2 SMARCE1 SMC4 SMC6 SMCHD1 SMIM1 SND1 SNRNP25 SNRPB SNRPG SNX2 SNX3 SNX30 SP140 SPATS2 SPATS2L SPCS1 SPCS2 SPCS3 SPI1 SPINK2 SPTBN1 SPTY2D1 SRM SRP14 SRP54 SRP68 SRP72 SRP9 SRPRA SRPRB SS18L2 SSB SSR1 SSR2 SSR3 SSR4 STK17B STMN1 STN1 STT3A SUB1 SULT2B1 SURF4 SWAP70 SYK SYNCRIP SYNGR2 TARS1 TBC1D5 TCEA1 TCOF1 TECR TENT5C TESC TFDP2 TFPT TGFB1 TIMP1 TIPARP TKT TLCD4 TLN1 TM9SF2 TM9SF3 TMBIM6 TMED2 TMED3 TMED5 TMEM131L TMEM147 TMEM165 TMEM167A TMEM208 TMEM37 TMEM59 TMSB10 TNFRSF13B TNFRSF13C TNFRSF17 TNFSF10 TOP1 TOP2B TP53I13 TPD52 TPM3 TPST2 TRABD TRAM1 TSLIG3A TSPYL2 TUBA1B TUBB4B TXNDC11 TXNDC17 TXNDC5 TXNIP TXNL1 TXNL4A UBA5 UBA52 UBE2A UBE2E1 UBE2S UBFD1 UBXN4 UFD1 UFL1 UFM1 UQCC2 UQCC5 UQCRB UQCRFS1 UQCRQ USO1 USP21 UST UTP18 VASP VAV3 VCP VDAC1 VEGFB VIM VMA21 VMP1 VPREB3 VPS13C VPS28 WDFY4 XBP1 XRCC1 YARS1 YBX3 YIF1A YIF1B YIPF2 YIPF3 ZCCHC7 ZFP36 ZMYND11 ZNF292 ZNF318 ZNF706 ZNG1A ZNRD2
